Paper: PMC12377608
Source: Rummagene, which extracts columns of genes from supplementary tables. Genes are given as human symbols even where the study used another organism, and not in the table's order.

Column: pgen.1011821.s027.xlsx-S23_Table-Unnamed_1; pgen.1011821.s028.xlsx-S24_Table-Unnamed_1
Genes (58): ADGRF5 ADM2 AGER ALDH3A1 APOBR ASAH1 BRD2 BTN3A1 CEP43 CTBS CTF1 DAG1 ECHS1 ELOA ENPP5 F2 F5 FKBP4 GLRX2 GPC1 HPSE IL18R1 IL19 KRT1 LACRT MCF2L MPI NPPA NTM NUDT2 OSMR PCSK2 PDCD6IP PDE5A PLAU PRKAR2A PTPN7 PXN REG4 RNASET2 RPL14 RPN1 S100A4 SCGN SEMA3E SERPING1 SIGLEC1 STC2 STX4 TIE1 TIPE2 TNFRSF17 TPMT TREM1 TSG101 TST UBE2L6 USP28

Column: pgen.1011821.s029.xlsx-S25_Table-Unnamed_1
Genes (47): ADGRF5 ADM2 AGER APOBR BRD2 BTN3A1 CEP43 CTBS CTF1 DAG1 ECHS1 ELOA ENPP5 F2 F5 FKBP4 GLRX2 GPC1 HPSE IL18R1 IL19 KRT1 MCF2L MPI NTM OSMR PDE5A PLAU PXN REG4 RNASET2 RPL14 RPN1 S100A4 SEMA3E SERPING1 SIGLEC1 STC2 STX4 TIE1 TIPE2 TPMT TREM1 TSG101 TST UBE2L6 USP28

Column: pgen.1011821.s031.xlsx-S27_Table-Unnamed_1; pgen.1011821.s032.xlsx-S28_Table-Unnamed_1
Genes (46): ADGRF5 ADM2 AGER APOBR BRD2 BTN3A1 CEP43 CTBS CTF1 DAG1 ECHS1 ELOA ENPP5 F2 F5 FKBP4 GLRX2 GPC1 HPSE IL18R1 IL19 KRT1 MCF2L MPI NTM OSMR PDE5A PXN REG4 RNASET2 RPL14 RPN1 S100A4 SEMA3E SERPING1 SIGLEC1 STC2 STX4 TIE1 TIPE2 TPMT TREM1 TSG101 TST UBE2L6 USP28

Column: pgen.1011821.s033.xlsx-S29_Table-Unnamed_1; pgen.1011821.s034.xlsx-S30_Table-Unnamed_1
Genes (25): ADM2 AGER BRD2 BTN3A1 CEP43 CTBS CTF1 DAG1 ELOA GLRX2 IL19 MCF2L MPI PDE5A RPL14 RPN1 S100A4 SERPING1 STX4 TIE1 TIPE2 TREM1 TSG101 UBE2L6 USP28

Column: pgen.1011821.s037.xlsx-S33_Table-S33_Table_The_summary_results_of_25_significant_lung_cancer-associated_proteins; pgen.1011821.s043.xlsx-S39_Table-S39_Table_Druggability_evaluation_of_significant_proteins
Genes (24): ADM2 AGER BRD2 BTN3A1 CEP43 CTBS CTF1 DAG1 ELOA GLRX2 IL19 MCF2L MPI PDE5A RPL14 RPN1 S100A4 STX4 TIE1 TIPE2 TREM1 TSG101 UBE2L6 USP28

Column: pgen.1011821.s039.xlsx-S35_Table-S35_Table_Summary_information_from_previous_Mendelian_randomization_studies
Genes (2005): A1BG A1CF A4GNT AAGAB ABCC6 ABL1 ABL2 ABO ACADS ACE ACLY ACOT13 ACOT8 ACP2 ACP5 ACP6 ACVR1B ACVR2A ADA2 ADAM11 ADAM12 ADAM15 ADAM22 ADAM29 ADAM32 ADAM7 ADAM9 ADAMDEC1 ADAMTS1 ADAMTS13 ADAMTS3 ADAMTS4 ADAMTSL2 ADCYAP1 ADGRE2 ADGRF5 ADGRG2 ADH1A ADH1B ADH4 ADH6 ADH7 ADIPOQ ADM ADPGK ADPRH AFP AGAP3 AGER AGR3 AGRN AGRP AHSA1 AHSG AIF1L AIFM1 AIMP1 AKR1A1 AKR1C1 AKR1C3 AKR7A3 AKT2 ALAD ALCAM ALDH2 ALDH3A1 ALDH3B1 ALDH5A1 ALDOB ALDOC ALKBH3 ALPI ALPL AMBP AMIGO1 AMY1A AMY1B AMY2A AMY2B ANAPC7 ANG ANGPT1 ANGPT2 ANGPT4 ANGPTL1 ANGPTL3 ANGPTL4 ANK2 ANKRD1 ANKRD46 ANKRD54 ANPEP ANTKMT ANXA2 ANXA4 ANXA5 ANXA6 ANXA8 ANXA9 AOC1 AOC2 AP2A2 AP4M1 APBB1 APBB2 APBB3 APCDD1 APCS APLP2 APOA2 APOA5 APOB APOBEC3G APOC1 APOC2 APOC3 APOE APOH APOL3 APOM AQP4 ARB2A ARF4 ARF5 ARFGAP1 ARHGAP25 ARHGAP36 ARHGEF25 ARID1A ARK2C ARL1 ARL11 ARL2 ARL4D ARL5B ARL6IP5 ARL9 ARMC5 ARRDC3 ARSK ART3 ASAH2 ASAP2 ASIP ASPA ASPH ASTL ATAD1 ATAD2 ATG4B ATL2 ATP1B1 ATP1B2 ATP4B ATP5MF ATRN ATXN3 AURKB AZGP1 AZU1 B2M B3GALT1 B3GALT2 B3GLCT B3GNT2 B3GNT6 B3GNT8 B4GALT1 B4GALT2 B4GALT3 B4GALT5 B4GALT6 BAG3 BATF BATF3 BCAM BCAN BCAP29 BCHE BCL2A1 BCL2L1 BCL6 BDP1 BET1L BGLAP BGN BIRC2 BIRC7 BLMH BMP1 BMP10 BMP4 BMP7 BMPER BOC BOLA1 BOLA3 BPHL BPI BPIFA2 BPIFB1 BPTF BRF1 BRPF1 BRSK2 BSG BST1 BTC BTN3A3 BTNL3 BTNL8 BUB1 C10orf105 C11orf87 C14orf180 C18orf32 C1D C1GALT1C1 C1QBP C1QC C1QL1 C1QTNF5 C1QTNF9 C1R C1S C1orf56 C2 C2orf66 C3 C4A C4B C4BPA C4BPB C5 C5orf63 C9 CA1 CA10 CA12 CA13 CA3 CA4 CA5A CA6 CA7 CA9 CAB39 CABLES2 CADM1 CADM4 CALB1 CALCB CAMK1 CAMK1D CAMK4 CANT1 CANX CAPG CAPN2 CAPZA1 CARD19 CARD9 CARTPT CBL CBLN1 CBLN4 CBR1 CBR3 CCDC167 CCDC25 CCDC51 CCL1 CCL11 CCL13 CCL15 CCL16 CCL17 CCL18 CCL19 CCL2 CCL20 CCL21 CCL22 CCL23 CCL25 CCL26 CCL28 CCL3 CCL3L1 CCL4 CCL5 CCL7 CCL8 CCN1 CCN3 CCN5 CCNA1 CCNA2 CCNB1 CCPG1 CCS CCT7 CCT8 CD109 CD14 CD160 CD163 CD177 CD1D CD200 CD200R1 CD209 CD248 CD27 CD274 CD300A CD300C CD300LB CD320 CD33 CD36 CD38 CD3G CD4 CD40 CD55 CD59 CD63 CD68 CD69 CD7 CD72 CD79A CD79B CD81 CD86 CD8A CD8B CDC25A CDC42BPA CDCA3 CDH1 CDH11 CDH12 CDH17 CDH2 CDH3 CDH5 CDKN1B CDON CDYL2 CEACAM1 CEACAM19 CEBPG CEL CELA1 CELA2A CENPW CERS5 CES1 CFB CFH CFHR1 CFHR2 CFHR4 CFHR5 CFI CGA CGB2 CHAD CHCHD10 CHGB CHI3L1 CHIA CHKB CHL1 CHMP2B CHP1 CHRD CHRDL2 CHST12 CHST15 CHST2 CHST3 CHST4 CHST6 CHST9 CIRBP CKAP4 CKMT2 CLCNKB CLEC11A CLEC12A CLEC2L CLEC3B CLEC4G CLEC4M CLEC7A CLIC1 CLIC5 CLK1 CLK2 CLMP CLPSL2 CLSTN1 CLSTN2 CLSTN3 CMBL CMPK1 CNEP1R1 CNMD CNN1 CNPY3 CNTD1 CNTN1 CNTN4 CNTN5 CNTNAP2 COA3 COCH COL10A1 COL11A2 COL13A1 COL15A1 COL18A1 COL20A1 COL28A1 COL6A1 COL6A3 COL9A1 COLEC11 COLEC12 COLGALT2 COMMD1 COMMD7 COMT COPS2 COX6C COX7A2L CPA4 CPB1 CPB2 CPN2 CPNE1 CPQ CPT1B CPVL CR1 CR2 CRABP2 CRCP CREB3L4 CREBBP CREG1 CRELD1 CRHBP CRIPTO CRISP2 CRISPLD2 CRMP1 CRNN CROT CRP CRTAM CRYBB1 CRYGD CRYZ CSDC2 CSDE1 CSF1 CSF1R CSF2 CSF2RA CSF3R CSGALNACT2 CSNK1G2 CSNK2B CSRP1 CST3 CST5 CST7 CST8 CTCF CTF1 CTHRC1 CTNNA2 CTRB1 CTRC CTSA CTSB CTSC CTSD CTSF CTSG CTSH CTSL CTSO CTSS CTSV CTSZ CUL3 CUTC CUZD1 CX3CL1 CXCL1 CXCL10 CXCL12 CXCL13 CXCL16 CXCL5 CXCL6 CXCL8 CYB561D1 CYB5D2 CYCS CYGB CYTIP DAG1 DAPK1 DAPK2 DAPP1 DARS1 DCBLD1 DCK DCP1A DCTN2 DCTN6 DCUN1D5 DDC DDIT4 DDT DDX23 DECR1 DECR2 DEFA1 DEFB1 DEFB107A DEFB108B DEFB113 DEFB118 DEFB119 DEFB125 DEFB128 DEFB129 DEFB135 DEFB4A DEPP1 DGCR6 DHFR DHRS9 DHX38 DHX58 DHX8 DKK1 DKK2 DKK3 DKK4 DLD DLK1 DLL1 DLL3 DLL4 DLX3 DLX4 DNAJB11 DNAJB12 DNAJC11 DNAJC19 DNAJC30 DNER DOCK9 DOK2 DOT1L DPEP2 DPP7 DPYSL2 DPYSL3 DRAXIN DSC1 DSC2 DSCAM DSCAML1 DSG2 DSG3 DSTN DTD2 DTYMK DUSP16 DUSP3 DUT DVL2 DYNLT3 DYRK3 EBI3 ECH1 ECHS1 ECM1 EDA EDA2R EDDM3B EDIL3 EDN2 EDN3 EEF2K EFEMP1 EFNA3 EFNB2 EFNB3 EFS EGF EGFL6 EGFLAM EGFR EGLN1 EHBP1 EHF EHMT2 EIF3J ELAVL1 ELMO1 EMC1 ENDOU ENG ENGASE ENOX2 ENPEP ENPP2 ENPP5 ENPP7 ENTPD1 ENTPD5 ENTREP1 EPB41 EPHA1 EPHA2 EPHA4 EPHA7 EPHB1 EPHB3 EPHB4 EPO ERAP1 ERBB2 ERCC4 ERO1A ESAM ESRP1 ETFA ETHE1 ETS2 EVA1B EVA1C EXOSC1 F10 F11 F13A1 F13B F2 F2R F3 F8 F9 FAAH2 FABP2 FABP3 FABP4 FAIM FAM107A FAM171A2 FAM171B FAM177A1 FAM20A FAM20B FAM234B FAM3B FAM3D FAP FASLG FATE1 FBLN1 FBXL4 FCGR1A FCGR2A FCGR2B FCMR FCN2 FCN3 FCRL1 FCRL3 FCRL4 FCRLB FDCSP FDX2 FER FETUB FGB FGF10 FGF19 FGF2 FGF23 FGF3 FGF5 FGF7 FGFBP1 FGFR3 FGFR4 FGR FHIT FHL1 FJX1 FKBP14 FKBP2 FKBP4 FKBP6 FKBP7 FLRT3 FLT1 FLT3LG FLT4 FN1 FOLH1 FOLR3 FOXC2 FOXJ2 FOXM1 FOXO3 FOXRED1 FRK FRS2 FRZB FSTL1 FSTL3 FSTL4 FTMT FUT2 FUT3 FUT5 FUT8 FUT9 FXR1 G3BP1 GAA GABARAP GABARAPL1 GABARAPL2 GALNT1 GALNT10 GALNT2 GAP43 GAS1 GATM GBP2 GBP6 GC GCA GCK GCKR GCNT2 GCNT4 GDA GDF10 GDF11 GDF15 GDF5 GDF9 GEM GFRA1 GFRA2 GFRAL GGPS1 GHRH GHRL GJA1 GJD2 GLCE GLIPR2 GLRX2 GLT8D1 GLTPD2 GM2A GMFB GMPR GMPR2 GNAI3 GNLY GNPNAT1 GNPTG GNS GOLM1 GOLM2 GORAB GOSR1 GP5 GP6 GPC1 GPC2 GPC3 GPC4 GPC5 GPCPD1 GPD1L GPN1 GPNMB GPR101 GPR135 GPR68 GPX7 GREM1 GREM2 GRID1 GRID2 GRPEL1 GSKIP GSN GSR GSTA1 GSTM1 GSTM3 GSTM4 GSTO1 GSTP1 GSTZ1 GUCA1A GUCA2B GUK1 GUSB GZMA GZMB GZMM H2AZ1 HAAO HADH HAGH HAVCR1 HAVCR2 HBZ HDAC8 HDGF HDGFL3 HDHD2 HDHD3 HECW1 HEPHL1 HERC4 HERC5 HEXB HGD HGFAC HHIP HIBCH HIF1A HIKESHI HINT1 HINT2 HIPK3 HJV HK1 HK2 HLA-DPB1 HMG20B HMGCR HMGCS2 HMGN1 HMOX2 HNF4A HNRNPH1 HOMER1 HOMER2 HP HPX HRG HS3ST3B1 HS3ST5 HS6ST3 HSD17B1 HSD17B11 HSD17B14 HSD17B7 HSP90B1 HSPA13 HSPA1L HSPA8 HSPB1 HTRA1 IAPP IBSP ICAM1 ICAM2 ICAM4 ICAM5 ICOS ID1 ID2 IDE IDH1 IDS IDUA IFI16 IFIT2 IFIT3 IFNA10 IFNA4 IFNA5 IFNL1 IFNL2 IFNL3 IFNW1 IGDCC4 IGF1 IGFALS IGFBP1 IGFBP5 IGFBP7 IGFL3 IGFLR1 IGLL1 IGSF3 IGSF8 IGSF9B IHH IL10 IL11 IL11RA IL12B IL13 IL16 IL17B IL17C IL17F IL17RB IL17RD IL18 IL18R1 IL18RAP IL19 IL1A IL1B IL1RN IL20RB IL21 IL21R IL22 IL22RA2 IL23R IL25 IL27RA IL2RB IL3 IL31 IL33R IL36A IL36G IL36R IL37 IL3RA IL4R IL5 IL5RA IL6 IL6R IL6ST IL9 ILF3 IMPDH1 ING4 INHBA INHBB INHBC INPP5B INPP5E INSL5 INSL6 INSR IQCF1 IQCF3 IRF3 IRF9 ISLR2 ISOC1 ITCH ITGAL ITGB5 ITGB7 ITIH1 ITIH4 ITIH5 ITM2A ITPA ITSN1 IVD JAG1 JAG2 JAM2 JAM3 JPH4 JPT1 JTB KCNA10 KCNE5 KCNIP3 KCNN1 KDR KDSR KEL KERA KIAA2013 KIF1C KIF22 KIN KIR2DL4 KIR2DS2 KIR3DL2 KIR3DS1 KISS1 KITLG KLB KLC1 KLK10 KLK12 KLK13 KLK14 KLK3 KLK4 KLK5 KLK6 KLK7 KLK9 KLKB1 KLRF1 KLRK1 KMT2C KMT2D KPNA4 KPNA6 KREMEN1 KRT17 KRT5 KRTDAP KYAT3 KYNU L1CAM LAG3 LAMC2 LAMTOR3 LARGE1 LAT LCMT1 LCN1 LCORL LCT LCTL LDHC LEAP2 LEMD1 LEP LEPR LGALS13 LGALS2 LGALS3BP LGALS4 LGALS8 LGALSL LGMN LGR4 LHB LHCGR LIF LIFR LILRB1 LIN7A LINGO1 LIPN LMAN2 LMNB1 LOC102724197 LOXL3 LPA LPCAT2 LRIG3 LRP1 LRP11 LRP1B LRP4 LRPAP1 LRRC15 LRRC3 LRRN1 LRRTM1 LRRTM3 LRTM2 LSM1 LST1 LTA LTA4H LTBP4 LTBR LTF LUM LY75 LY86 LYG1 LYPD1 LYSMD3 LYVE1 LYZ LYZL2 LZIC MAD2L1 MADCAM1 MAGEA10 MAGEA6 MAGEA8 MAGI2 MAMDC2 MAN2B2 MANF MANSC1 MANSC4 MAP1LC3A MAP2K4 MAPK1 MAPK11 MAPK12 MAPK3 MAPK9 MAPKAPK3 MAPKAPK5 MAPRE1 MAPT MARCO MASP1 MATK MATN2 MATN3 MAZ MBD1 MBL2 MCCD1 MCF2L MDGA1 MDGA2 MDH1 MDK MDM4 MED1 MEF2C MEGF10 MEPE MET METAP2 METTL24 MFAP2 MFAP3L MFAP4 MFGE8 MFRP MGA MGAT4B MIA MICA MICB MICOS10 MIF MILR1 MINAR1 MMEL1 MMGT1 MMP10 MMP12 MMP16 MMP19 MMP7 MMP8 MMP9 MPO MPPED2 MPST MPZL1 MRC2 MRPL32 MRPL34 MSH2 MSMB MSMP MSRB3 MST1 MSTN MTAP MTFR1 MTHFD2 MTMR6 MTRF1L MVK MXRA8 MYB MYDGF MYL3 MYL6B MYNN MYO6 MYOC MYOM2 MYSM1 MYZAP NAAA NAALAD2 NAALADL1 NAB2 NACA NADK NAE1 NAGK NAGPA NAGS NAIF1 NANP NANS NAPB NAXE NCALD NCAM2 NCKAP1 NCMAP NCOA2 NCR3 NDC80 NDE1 NDRG1 NDRG3 NDRG4 NDST1 NDUFB4 NDUFB8 NDUFS4 NECTIN1 NECTIN3 NEFH NEFL NEGR1 NELL1 NEO1 NET1 NETO1 NEU1 NFASC NFATC4 NFKB1 NFKBID NFU1 NGF NGFR NHLRC3 NID2 NIPAL4 NISCH NLGN1 NLGN2 NLRP4 NMB NME2 NME4 NMNAT1 NMRAL1 NMU NOP16 NOTCH1 NOTCH2 NOTCH3 NPFF NPPA NPPB NPTX1 NPTX2 NQO1 NQO2 NR1D1 NR1D2 NR1H2 NR4A1 NRGN NRP1 NRP2 NRXN2 NRXN3 NSDHL NSG1 NT5C NT5C2 NT5C3A NT5C3B NT5DC3 NT5E NTF3 NTM NTN1 NTNG1 NTRK1 NUCB1 NUDCD3 NUDT5 NUDT9 NXPH3 NXT2 OAS1 OBP2B OCRL ODC1 OGN OIT3 OLFM1 OLFM2 OLFM3 OLFML3 OLR1 OMD OPCML OSM OSMR OTC OTOR OTUB2 P4HA1 PACSIN1 PAICS PAK3 PAK6 PAM PANK3 PAPPA PARK7 PARP16 PARVA PATE1 PATE4 PC PCBD2 PCDH9 PCDHA7 PCDHGA1 PCDHGC3 PCMT1 PCNA PCOLCE PCOLCE2 PCSK2 PCSK9 PCYOX1 PDCD1LG2 PDCD5 PDCD6 PDCD6IP PDE1A PDE4A PDE4D PDE5A PDE6D PDE7A PDGFC PDGFD PDGFRB PDGFRL PDIA4 PDILT PDK2 PDLIM1 PDLIM4 PEAR1 PEBP1 PECAM1 PELO PENK PES1 PF4 PF4V1 PFKFB3 PFKM PFN2 PGF PGLYRP1 PGLYRP2 PGLYRP3 PGM2 PGP PHEX PHGDH PHPT1 PI15 PI3 PIGR PIK3R1 PILRA PIP PITPNA PKD2 PKDCC PKP2 PLA2G10 PLA2G12B PLA2G2A PLA2R1 PLAAT3 PLAAT4 PLAT PLAU PLAUR PLCG2 PLEKHA1 PLEKHA7 PLG PLIN3 PLOD2 PLTP PLXNB2 PLXNB3 PLXNC1 PLXND1 PMEPA1 PMM2 PMP2 PMS2 PNLIPRP1 PNMT PNP POFUT1 POFUT3 POGLUT1 POGLUT2 POGLUT3 POLE2 POLI POLM POLR3F POMC POMGNT2 PON1 POR POSTN PPA2 PPARA PPARGC1A PPBP PPCS PPIB PPIC PPIE PPM1D PPP1R1A PPP1R8 PPP3R1 PPY PRCP PRDM4 PRDX1 PRG3 PRG4 PRKAR1B PRKAR2A PRKCG PRKCSH PRKCZ PRKN PROC PROK2 PRR16 PRSS1 PRSS2 PRSS22 PRSS27 PRSS3 PRSS57 PRSS8 PRTN3 PRXL2A PSAP PSAPL1 PSD PSD2 PSG2 PSG3 PSG5 PSG6 PSG7 PSG8 PSG9 PSIP1 PSMA3 PSMA5 PSMB1 PSMB2 PSMB3 PSMB6 PSMB9 PSMD10 PSMD9 PSME1 PTEN PTGES2 PTGFRN PTGR1 PTGR2 PTH PTH1R PTH2 PTK6 PTK7 PTN PTPN13 PTPN7 PTPN9 PTPRD PTPRH PTPRJ PTPRR PTPRU PTX3 PURA PXYLP1 PYCR1 PYGL PZP QPCT QPCTL QSOX1 QSOX2 RAB13 RAB1A RAB22A RAB27A RAB31 RAB35 RAB3A RABIF RACGAP1 RAD51 RAP1GDS1 RARRES1 RARRES2 RASA1 RBBP9 RBFOX2 RBKS RBM39 RBM46 RBMS1 RBP4 RCAN1 RCN1 RCN2 REG3G REG4 RELL1 RELT REN REPIN1 RET RETN RETSAT REXO2 RFESD RFK RFNG RGS18 RGS19 RGS21 RGS5 RGS7 RGS8 RHEX RIC3 RIGI RIPK2 RLBP1 RLN2 RMDN1 RMI1 RNASE3 RNASE4 RNASE6 RNASET2 RND1 RNF122 RNF13 RNF24 RNF41 RNGTT RNPEP ROBO1 ROBO2 ROBO3 ROR2 RORB RPE RPN1 RPS6KA1 RRM1 RSPO4 RTF1 RTN4R S100A11 S100A13 S100A14 S100A2 S100A4 S100A6 S100A7 SAA1 SAA2 SAMHD1 SAP30 SAT2 SBSN SCAMP5 SCARA5 SCARB2 SCARF1 SCG3 SCGB2A1 SCGB3A1 SCO1 SCUBE3 SDSL SEC11C SEC13 SELE SELENOH SELENOM SELENOS SELENOW SELL SELP SELPLG SEMA3A SEMA3C SEMA3E SEMA4A SEMA4D SEMA6A SEMA6C SEMA7A SEMG1 SEMG2 SEPTIN3 SERAC1 SERF1A SERF2 SERPINA10 SERPINA11 SERPINA5 SERPINA9 SERPINB1 SERPINB5 SERPINB8 SERPIND1 SERPINE1 SERPINF1 SERPING1 SETD2 SF1 SF3B4 SFRP1 SFRP2 SFTPB SFTPD SH2D1A SH3BGRL2 SH3BGRL3 SHBG SHMT1 SIGLEC11 SIGLEC12 SIGLEC14 SIGLEC5 SIGLEC6 SIGLEC7 SIGLEC9 SIRPA SIRPB1 SIRPG SIRT5 SIT1 SKIL SLAMF1 SLAMF7 SLAMF8 SLC25A18 SLC35G2 SLC41A2 SLC4A8 SLC5A5 SLC6A14 SLC6A16 SLC6A9 SLC9B2 SLIT1 SLPI SMAD1 SMAP1 SMCO2 SMIM24 SMIM9 SMPD1 SMURF1 SMURF2 SNAP29 SNAPIN SNCA SNRPD3 SNRPF SNRPG SNUPN SNX1 SNX17 SNX8 SOCS3 SOD2 SOD3 SORBS3 SORCS1 SORCS2 SORD SOST SPA17 SPACA1 SPACA5 SPAG11B SPARC SPARCL1 SPATA31D4 SPHK1 SPHK2 SPINK1 SPINK14 SPINK2 SPINK5 SPINT1 SPINT2 SPON1 SPOP SPP1 SPR SPRING1 SPSB1 SPTAN1 SQSTM1 SRSF7 SRXN1 SSR1 SST ST3GAL1 ST3GAL2 ST6GAL1 ST6GALNAC3 ST8SIA2 ST8SIA6 STAB2 STAMBPL1 STAR STAT1 STAT3 STAT5B STATH STAU2 STIM1 STK17B STMN4 STOM STOML1 STOML2 STX10 STX18 STX1B STX7 SULT1A3 SUMF1 SUMO3 SUN3 SUSD1 SUSD3 SV2A SVEP1 SYF2 SYK SYT2 SYT3 SYT5 SYT9 SYTL1 SYTL4 TAC1 TACSTD2 TAGLN TALDO1 TAPBP TAPBPL TBCA TBCE TBPL1 TBX22 TBX3 TBXAS1 TCEAL3 TCEAL8 TCF4 TCL1B TCN2 TCP11 TCTN2 TEAD4 TEC TEK TENM2 TESC TEX29 TF TFF1 TFF2 TFF3 TFIP11 TFPI TFPI2 TGFB1 TGFB2 TGFB3 TGFBI TGFBR2 TGM4 THBS1 THBS2 THBS3 THBS4 THOC1 THSD1 THTPA THYN1 TIE1 TIGAR TIMP4 TINAGL1 TINF2 TIRAP TK1 TK2 TLL1 TLR2 TLR3 TLR4 TMED4 TMEFF1 TMEM106A TMEM108 TMEM119 TMEM132A TMEM132B TMEM132C TMEM167B TMEM190 TMEM52B TMEM70 TMEM87B TMEM9 TMPO TMPRSS11D TMPRSS15 TMPRSS5 TMPRSS6 TNC TNFAIP3 TNFAIP6 TNFRSF10B TNFRSF10D TNFRSF11B TNFRSF12A TNFRSF17 TNFRSF18 TNFRSF1B TNFRSF4 TNFSF10 TNFSF11 TNFSF15 TNFSF8 TNMD TNS2 TNS4 TNXB TOR1AIP1 TOR4A TP53I11 TPM2 TPM4 TPO TPPP2 TPRKB TPSAB1 TPSB2 TPST1 TPST2 TRAF4 TRAPPC3 TRAT1 TREM1 TREM2 TREML2 TRH TRIM3 TRIO TSG101 TSLP TSNARE1 TSR3 TSSC4 TSSK2 TST TTL TUFT1 TWSG1 TXNDC12 TYK2 UBE2B UBE2C UBE2D2 UBE2F UBE2G2 UBE2J2 UBE2M UBE2T UBLCP1 UBXN4 UCHL1 UCK2 UCMA UFM1 UGDH UGT1A1 UGT1A6 UGT1A8 ULBP1 UNC45A UNC5B UNC5C UNC5D UPP1 UQCRB USP25 UST UXS1 VAMP1 VAPA VAPB VARS1 VAV3 VBP1 VEGFA VIT VNN2 VPS25 VPS26A VPS29 VRK1 VSIG2 VSIR VSTM2L VTI1A VTN VWC2 VWC2L VWF WARS1 WBP2 WFDC1 WFDC10B WFDC13 WFDC2 WFDC8 WFIKKN1 WFIKKN2 WIF1 WNK3 WNT10A WWOX XCL1 XCL2 XPNPEP2 XRCC4 XXYLT1 YEATS4 YES1 YME1L1 YTHDC1 YWHAQ ZAP70 ZBTB33 ZFAND1 ZHX3 ZNF10 ZNF174 ZNF23 ZNF275 ZNF329 ZNF334 ZNF41 ZNF843 ZNRF3 ZP4 ZWINT ZYX

Column: pgen.1011821.s040.xlsx-S36_Table-S36_Table_Single-cell_type-specific_expression_analysis
Genes (25): ADM2 AGER BRD2 BTN3A1 CEP43 CTBS CTF1 DAG1 ELOA GLRX2 IL19 MCF2L MICB MPI PDE5A RPL14 RPN1 S100A4 STX4 TIE1 TIPE2 TREM1 TSG101 UBE2L6 USP28

Column: pgen.1011821.s042.xlsx-S38_Table-Unnamed_6
Genes (84): ALK ATIC BCL2 BRAF C1QA C1QB C1QC CCND1 CD274 CDK2 CDK4 CDK5 CDK6 CDK7 CDK9 CMPK1 CTLA4 DDR1 DHFR DPYD EGFR FCGR1A FCGR2A FCGR2B FCGR2C FCGR3A FGFR1 FGFR2 FGFR3 FLT1 FLT3 FLT4 GART JAK1 JAK2 JUN KDR KRAS LCK LDLR LIG1 LIG3 LIMK1 LIMK2 LYN MAP2 MAP2K1 MAP2K2 MAP2K4 MAP4 MAPK10 MAPK8 MAPK9 MAPT MET NEK11 NR1I2 NTRK1 NTRK2 NTRK3 PDCD1 PDGFRA PDGFRB RAF1 RET ROS1 RRM1 SIK1 SRC STK36 TOP1 TOP1MT TOP2A TOP2B TUBA1A TUBA4A TUBB TUBB1 TUBD1 TUBE1 TUBG1 TYMS UCKL1 VEGFA
